Paper: PMC12181305
Gene lists read by software from the paper's tables and supplementary files (Rummagene). Names were converted to human gene symbols, whatever the organism studied; row order is not kept.

Column: 41598_2025_6220_MOESM1_ESM.pdf-5-Target_gene
Genes (9): NLRP3, NLRC4, IFI16, ACTB, NLRP1, GAPDH, AIM2, IL1B, CASP1
